Paper: PMC9845957
Gene lists read by software from the paper's tables and supplementary files (Rummagene). Names were converted to human gene symbols, whatever the organism studied; row order is not kept.

Column: fnagi-14-1025473.nxml--Unnamed_1
Caption: are now recognized as playing important roles in deacetylating non-nuclear histones and non-histone proteins (**Table 2**)  HDAC enzymes and their roles in neurodegenerative disease (NDD)HDAC1HDAC2HDAC3HDAC8HDAC4HDAC5HDAC7HDAC9HDAC6HDAC10SIRT1SIRT2SIRT3SIRT4SIRT5SIRT6SIRT7HDAC11
Genes (18): HDAC4 SIRT2 SIRT4 SIRT5 SIRT6 HDAC10 HDAC8 HDAC3 SIRT3 HDAC6 HDAC9 SIRT7 HDAC2 HDAC1 HDAC7 SIRT1 HDAC11 HDAC5
